Paper: PMC4860525
Source: Rummagene, which extracts columns of genes from supplementary tables. Genes are given as human symbols even where the study used another organism, and not in the table's order.

Column: fgene-07-00078.nxml--Gene
Caption: Genomic rearrangements, and specifically, chromosomal translocations are a common occurrence in cancer (Table **4**)  Common cancer-associated chromosomal translocations (Nambiar et al., 2008)IGH@PPARg1AML1BCREWS
Genes (5): TP53, GLI2, APC, KRAS, BRCA1
